Source: Rummagene, which extracts columns of genes from supplementary tables. Genes are given as human symbols even where the study used another organism, and not in the table's order.

Genes (290): SLC25A5, CKAP5, RPA2, PSMC3IP, BORA, PARPBP, CKAP2L, KPNA2, BUB1, SUN2, SNRNP25, RRM1, CALM2, PAQR4, FANCD2, NCAPG2, DTYMK, CHEK1, MELK, SLBP, PLK1, USP1, RMI2, SMC2, MCM10, UBE2C, DSN1, CENPM, MCM3, POLD3, AURKB, TUBA1C, KIF2C, H2AX, CCNA2, RNF26, MCM4, RNASEH2B, MMS22L, ZWINT, HSPD1, PHF19, DDX39A, MCM5, SKA2, SLC43A3, FAM111B, RAD51AP1, FOXM1, SGO1, KIF11, TRIP13, LSM4, ORC6, SPC25, DIAPH3, RRM2, PSRC1, DYNC2I2, ARL6IP1, TPX2, PBK, ILF2, CDCA7, CDC45, C21orf58, VRK1, RBL1, DNAJC9, ASF1B, TK1, CDCA3, NMU, ACYP1, SPC24, PIMREG, HNRNPA1, GPSM2, ANP32B, KIF14, HNRNPA2B1, NCAPG, H2BC11, HIRIP3, HMG20B, FEN1, FANCA, ARHGAP11A, MSH2, MIS18A, RACGAP1, HJURP, GMNN, STMN1, LMNB2, MND1, CDC6, UHRF1, GGCT, PRC1, CALM3, TMEM97, DUT, CCNE1, LIG1, KIF22, KNL1, TUBG1, NUCKS1, CARHSP1, SYT8, POC1A, EZH2, KNSTRN, GGH, MNS1, MCM6, CCNB2, NUDT1, DLGAP5, HAUS1, E2F1, PCLAF, SACK1D, LMNB1, FBXO5, TFDP1, CENPH, TUBA1B, HPRT1, KIFC1, HMMR, HMGB1, CCNB1, PIF1, PCNA, CDC25B, SKA3, CEP55, MYBL2, MIS18BP1, UBE2T, CKS2, ATAD5, RFC3, BRCA1, TIPE1, CKLF, BIRC5, SNRPD1, SIVA1, RFC2, SPAG5, CMC2, HINT1, SGO2, H1-0, NUF2, RAD21, DBF4, RAD51C, DEK, TOP2A, FBLN1, MZT1, ANP32E, FAM111A, CCT5, C12orf75, FANCI, KIF23, CDCA4, CDT1, ECT2, TMPO, GINS2, SMC4, KIF18A, DHFR, BARD1, CDKN3, TYMS, H1-3, KIF4A, CCNE2, SMC1A, DTL, CENPF, H2AZ2, TCF19, PRKDC, PTN, CDC20, UNG, IQGAP3, SHCBP1, NDC80, CKS1B, MCM2, NUSAP1, H2AC20, ANLN, SNRPB, KIF15, CDCA2, RAN, TROAP, CENPU, PRIM1, RNASEH2A, TEX30, TUBB4B, MAPRE1, PTTG1, CIP2A, PSIP1, CKAP2, HMGB2, CENPW, AURKA, CLSPN, NCAPD2, PTMA, JPT1, ARL6IP6, RFC5, DONSON, BUB1B, RECQL4, TUBB6, TACC3, CENPA, ZWILCH, ATAD2, FADS1, CDCA8, CENPK, CDCA5, CENPN, KIF20A, RANBP1, BCL2L12, APOBEC3B, DEPDC1, ARHGAP11B, OIP5, UBE2S, KIF20B, ASPM, H1-4, RAD51, SPDL1, ITGB3BP, DNMT1, PKMYT1, CHAF1A, CENPE, CDK1, TMEM106C, NASP, SAPCD2, MAD2L1, H4C3, LSM5, BTG3, HMGN2, NAP1L1, HMGB3, PRR11, NRM, MCM7, CNIH4, HELLS, MSH6, MXD3, NUCB2, CCDC34, RPA3, NCAPD3, H2AZ1, TUBB, RFC4, MKI67, DEPDC1B, MTHFD1, PTMS, NEK2, TTK, GTSE1, WDR76
Column: mmc2.xlsx-Sheet1-Supplementary_Table_1_Signatures_used_for_gene_module_scoring

Genes (45): ALDOA, BLNK, CASP14, SPAG4, POFUT4, PFKP, AHNAK, SNCG, PGK1, ENO2, CA9, HILPDA, COXFA4L2, DDIT4, MGP, BNIP3, ARLN, PLOD2, P4HA1, FAM162A, SLC2A1, VEGFA, NDRG1, NRN1, DHRS3, SLC6A8, SLC16A3, ERO1A, PDK1, TMEM91, PFKFB3, EPAS1, PGF, SLC16A1, PLIN2, HK2, PTHLH, SLC2A3, BNIP3L, ADM, LDHA, EGLN3, ANGPTL4, IGFBP3, RGCC
Column: mmc2.xlsx-Sheet1-Unnamed_1

Genes (18): COL5A2, COL6A3, CPE, CALD1, COL6A1, NPC2, SPARC, SDC2, AQP1, GNG11, FN1, GJA1, CCDC80, COL1A1, COL3A1, NRP2, BGN, COL1A2
Column: mmc2.xlsx-Sheet1-Unnamed_2

Genes (143): PFN2, ANXA1, C19orf33, S100A6, KLK6, TIMP3, ANXA3, SERPINE2, TNFRSF12A, RHOD, TPM2, GLO1, ARL4C, ITGB8, CD99, TIMP1, CLIC1, ACTB, ZBED2, GPX1, TAGLN2, MT1E, EMP3, CDKN2A, KRT17, PLP2, AKR1C1, PLEK2, G0S2, ITGB6, F3, LAMB3, MYL12B, ITM2B, LAMA3, GAPDH, VIM, TRIM29, UACA, CAVIN1, OCIAD2, MMP1, PGAM1, PKM, ITGB1, ACTG1, BCAM, PLAAT3, FTL, TNC, THBS1, AKAP12, STOM, G6PD, RBP1, TAGLN, ANXA5, HMGA1, CAVIN3, CD59, EIF5A, SERPINE1, CD44, MYO1B, TSHZ2, PFN1, WDR1, CCN2, S100A13, SPINK6, CD151, CD24, LGALS1, PLAU, CSTB, ADIRF, DKK1, ITGA6, LAMC2, GPI, CD9, SULT1E1, S100A10, CHI3L1, ARPC1B, SERINC2, KRT7, PDLIM7, CTSB, S100A16, COTL1, MT2A, CD68, SH3BGRL3, STEAP4, ENO1, IGFBP6, KRT18, PDLIM4, SLC25A6, S100A11, ECM1, ODC1, RHOC, IGFBP2, MYH9, PMEPA1, FSTL3, TXN, TPM4, S100A2, CRIP1, TNFRSF6B, TNFRSF21, ANXA2, SMS, EIF4EBP1, GJB6, MGST1, TMSB4X, IGFBP7, FLNB, TPM1, MIF, MYL6, BPGM, KRT8, INHBA, FLNA, PRSS23, SLC38A5, CAPN2, TGFBI, PODXL, CDA, KYNU, PDPN, CFL1, KRT19, MMP3, YBX1, TMSB10, LGALS3
Column: mmc2.xlsx-Sheet1-Unnamed_3

Genes (64): S100A8, KRT6B, TMEM45A, DSC1, GPR15LG, MALL, CRABP2, KRT10, THBD, PRSS3, KRT6A, KRT1, CLDN7, CA2, LYPD3, DSG1, DSP, SPRR1B, SBSN, CDH1, S100A9, PLA2G4E, CD14, FGFBP1, IVL, SULT2B1, AKR1B10, NECTIN4, KRTDAP, PKP1, IGFL1, DSC2, GJB2, KLK10, S100A7, KRT16, KLK11, GRHL3, DEFB1, SLPI, KRT2, KLC3, CALML5, LGALS7B, ZNF750, RAB25, SPRR2D, SPRR2A, KRT6C, CALML3, RHOV, SPINK5, SAA2, LY6D, AQP3, TUBB2A, P2RY2, SERPINB13, DMKN, S100A14, TMPRSS4, FABP5, SERPINB3, SERPINB4
Column: mmc2.xlsx-Sheet1-Unnamed_4

Genes (70): DMBT1, BCAT1, DHRS9, IGFBP5, LYZ, CST4, SFTPD, MUC5B, S100A4, SQLE, CLU, SCGB1D2, RNASE1, SERPINA1, TFF2, AQP5, TSPAN8, REG4, S100P, PLA2G2A, SPINK1, CEACAM5, CP, TCN1, PHGR1, SERPINB1, LCN2, AGR2, ONECUT2, WFDC2, NQO1, MUC1, SPINT2, GPX2, CLDN18, PTGES, PPP1R1B, OLFM4, TMEM176B, NAPSA, PIGR, COXFA4L3, LTF, KRT23, MUC5AC, IL1R2, TFF1, CLDN10, CST2, PSCA, MMP7, TFF3, ELAPOR1, CEACAM6, PLAC8, MUC16, TMEM176A, PGC, CTSS, CD47, LGALS4, SCD, MAL2, TM4SF4, CYP3A5, MIA, CREB3L1, FMOD, PLAT, REG1A
Column: mmc2.xlsx-Sheet1-Unnamed_5

Genes (351): FA2H, TMEM38A, BAIAP2L2, CCDC183, LGALS4, TRIM10, EPS8L3, CLCN1, KCNH8, DKK4, CYP3A5, TUBAL3, SPINK4, EPHA10, HOXC10, NAT2, B3GALT5, STX19, TMPRSS2, SLC37A1, ANXA10, AHCYL2, SYTL5, ACSL5, AGMO, BCO1, SLC9A3, ALDH3A1, ANKS4B, GUCY2C, PIWIL1, RNF128, PRR15, CEACAM6, SLC27A2, CREB3L1, BTNL3, KCNE3, HKDC1, SMPD3, MXD1, VNN1, AKR7A3, SLC26A5, SLC9A2, ZG16B, BPIFB1, TFF2, CRB3, BCAS1, KRTAP5-1, FAM177B, SLC60A1, FOXD2, LIMA1, VSIG1, KCNK1, MYO7B, GPR37L1, POF1B, TMEM253, MUC1, HNF4A, MS4A8, NPSR1, GRAMD2A, B3GNT6, ADAM28, EXOC3L4, PPP1R1B, TM4SF5, SPDEF, CIMIP2C, CDH17, RHPN2, VSIG2, LEAP2, APOBEC1, CEACAM18, PLLP, LRRC31, PRSS33, ACHE, AKR1C4, HS3ST5, GKN1, POU2AF2, C1orf210, DMBT1, TFF3, KLF4, HHLA2, PSAPL1, CALML4, TJP3, ITPKA, TFF1, GSDMB, RXFP4, CYP2C18, TRIM31, TRNP1, FOXA3, SLC7A4, HMGCS2, CES3, SEMG1, SAXO5, PRAP1, GSDMA, CKMT1B, CYP2J2, SDR16C5, ATP7B, RASAL1, INPP1, SLC67A1, GPR35, GALNT4, IHH, FEZF1, ITLN1, CASZ1, NOXA1, GCKR, LTK, AGR3, NUTM1, CPA6, HDHD3, SULT1C2, ANKRD22, ADGRG7, CHST5, PLAC8, UGT1A1, HYAL1, GKN2, MOGAT2, HID1, CMBL, TSPAN3, DQX1, DNAH2, HOXC11, TMEM45B, CAPN5, CYP2B6, C9orf152, KLC4, ADAP1, ENTPD8, SPIRE2, STK31, TOX3, FAM221A, CREB3L3, CLDN18, HNF4G, POU2F3, CCL15, MUC17, LGALS9C, HR, ANG, UGT1A3, SHH, SFTPA2, TBX15, MNMIP1, EFNA2, SLC9A4, ELF3, ENTPD2, NHERF4, SPINK5, OMP, TMEM82, TSPAN8, CCNI2, NBEAL2, PRR15L, CYP2C19, TINAG, PDE4C, EVPLL, CDCA7, ONECUT3, ANO7, BCL2L15, PLA2G10, KPNA7, ERBB3, REG4, ABO, ZBTB7C, CCK, TMT1B, CCL24, KALRN, UNC93A, PTPRH, LDLR, INSC, TRIM15, SLC9A1, SDCBP2, CA14, MSMB, VSTM5, PPP1R14D, IRX5, CYP4F12, CGN, VWA3B, TLDC2, ERN2, CLRN3, OSBPL7, EVX1, CTSE, ARL14, ZFPM1, CYP4F2, PRSS12, MUCL3, HOXA13, MOGAT3, CDHR2, EMX1, OR2A4, ANXA13, FUT3, DAZ1, NANOG, CRYM, LGALS9B, MYBPC1, SACK1E, GLB1L2, TMEM150B, BTNL8, CES2, CKMT1A, AKR1B10, LGR5, GPR20, GLOD5, GDPD2, GPR160, SELENBP1, CLDN23, HSD11B2, NR1I2, ST6GALNAC1, C11orf86, NXF3, BTBD16, ATP10B, FER1L6, PHGR1, TRIM40, CFAP65, PRICKLE4, TMC5, LYZ, CYSTM1, SLC44A4, DEGS2, FGF20, TSPO2, NOX1, ALKAL1, AMN, GALNT12, AGR2, GHRHR, GCNT3, FAM3D, RNF183, ALPI, SLC40A1, MECOM, PLEKHH1, CDHR5, GAL3ST1, RIPK3, OVOL2, LDHD, ATOH1, ABHD17C, CEACAM5, CA13, MYO1A, AKR7L, RNF39, ANKRD40CL, RGS6, MCU, CLCA1, FOXH1, DUOXA2, PIP5K1B, RFLNA, FOXA1, VIL1, AXDND1, XKR9, NPAS1, SEMA4G, GRTP1, CTAGE9, C4BPB, FUT2, FUT6, ASPHD2, LPCAT4, MTMR11, CAPN9, USH1C, IYD, SLC26A9, SPACA4, GPX2, ATP2C2, CYP3A7, CYP2C9, CYP2S1, SMAGP, NQO1, SULT1B1, INAVA, GPA33, BCL2L14, CAPN8, B3GNT7, TSPAN15, TLX1, REP15, MARCKSL1, GALNT6, LRRC66, PLA2G4F, TM4SF20, FABP1, POU2AF3, F5, SLC45A3, MUC13, MLPH, RAPGEFL1
Column: mmc2.xlsx-Sheet1-Unnamed_6

Genes (368): ODAPH, TPX2, RFX8, EME1, CLMB, H2AC11, CDC45, ADORA2B, NIPAL4, TEDC2, ADIRF, GPR39, ISG15, KRT19, IGFBP6, DMBX1, FOXL2NB, COX6B2, NPBWR1, CYSRT1, CALML5, RAET1L, OIP5, HMGA2, ANLN, KRT14, PHACTR3, LYPD2, CDC20, TMEM139, MYBL2, P2RY2, CGB7, FNDC11, LAMC2, RAET1G, ANXA8, SLC16A5, ZNF695, WNT11, TNNI2, RPTN, EPHA2, TK1, LCE3D, FOXJ1, TNNI3, NMU, IFNE, ZBED2, KRT6C, CRCT1, HJURP, SERPINB5, TBC1D2, CST6, HEPHL1, H2BC17, BIRC5, MAB21L4, KLHDC7B, RHOD, PADI1, PLAC1, RAD51, RECQL4, KLK10, KRT16, MBOAT2, B3GNT4, LRRC8A, GPRC5A, SLC7A5, MYEOV, ZNF750, PRB1, ICAM5, TGM2, SCEL, H2BC26, SPTBN2, CFAP45, KLK9, ITGB4, FOXL1, KIF2C, UBE2C, LAMA3, AREG, DRC1, XDH, PPL, SYT8, KLK6, ARL4D, SACK1C, UGT1A9, ITGA3, S100A4, LAMB3, SLURP1, LY6E, RPL39L, CGB1, CDCA4, CDH3, CASP14, GBP6, NECTIN1, LYPD3, EPHX4, PPP1R3G, KRT4, PIMREG, A2ML1, PLAAT4, CATSPER1, C6orf15, KISS1, SNCG, WNT7B, SEMA7A, CYP27C1, KIF18B, TUBA4A, PTTG1, KRT15, SLC38A5, MUC16, UPK2, CCNB1, GPR15LG, KLK7, PLEKHN1, SULT2B1, PLXNA1, CKM, EREG, CYP24A1, H2BC11, PLAAT2, COL7A1, IGFL1, ALPP, PTPRU, IL36RN, SLCO1B1, SLCO1B3, MB, S100A2, FOSL1, COXFA4L3, LY6G6C, CXorf49B, IFI27, MMP28, PSCA, BARX1, SEC14L2, CGB5, CNTNAP2, TOP6BL, PTGES, PROSER2, MALL, RDM1, TGM5, AP1S3, CRABP2, CDA, CTSV, FHOD3, AURKB, PADI3, SLC2A1, TTC9, E2F7, H2AC17, SPRR3, CLIC3, SACK1H, PLAAT3, KIF20A, ANGPTL4, TP73, GSDMC, TRIP13, MFSD2B, SFN, TMEM40, SPRR2E, VWA3A, RAD54L, UPK3B, PLK1, NTF4, SHCBP1, HES2, CACNG6, PKM, TNNT1, IRAK2, ANXA8L1, LRRN1, TGM4, KLC3, C7orf57, KRT6B, SIX1, KRT17, CKS2, PLEC, TACSTD2, UBE2S, LHB, MUC21, BCAR3, GINS2, H3C10, GAS2L2, GJB3, SHC3, KCNN4, ITGB6, GNA15, CCDC9B, ALDH3B2, TRAIP, FSCN1, CGB8, KRT5, CMTM7, TNS4, KLK5, LEMD1, TP63, CHST6, AHNAK2, CYP4F22, ANO1, TMPRSS11D, TFAP2A, SPRR1B, CDT1, PKMYT1, CCND1, SLCO1B3-SLCO1B7, TRIM29, PLAG1, RRAD, SMCO2, SLPI, MET, HROB, TNFRSF6B, KRT78, CNGB1, ZNF114, FGFBP1, LGR6, PPP1R13L, KIFC1, TINAGL1, PIP5KL1, MYL2, WFDC3, SACK1A, ATP6V1B1, DLX3, RP1L1, WDR62, VGLL1, MMP13, PBK, WNT7A, RHCG, CLCA4, PORCN, VSTM2L, SLC35F2, SERPINB3, UCN2, KLK8, SLC39A2, SBSN, ULBP2, GATA3, KRT7, KRT13, SLC16A3, CRYBG2, MCM2, DMKN, IVL, AMIGO2, WNT5B, CCNE1, MELTF, RGS20, CALHM3, KRT80, KCP, KCNA7, CDCP1, COL17A1, MROH6, FRMD5, CLEC18B, CALB2, NKAIN4, CCDC190, C19orf33, WDR38, CCNB2, ELF5, SLC4A11, DHDH, CDCA5, KRT6A, DKK1, NAGS, FAM25A, IL20RB, DSG3, E2F1, LY6D, SLC13A5, UNC13D, RHOF, IL18, BIRC7, ADGRF4, PKD1L2, SPC24, FOXD1, PITX1, SH2D5, ESPN, GJB4, TNNC2, WNT10A, BEAN1, FOXL2, IL31RA, H4C14, KRT9, TH, POC1A, PROM2, RGS9BP, GJB6, SPRR2D, GJB5, FAT2, GPR87, DAW1, SLAMF9, HMGA1, PKP1, KRT81, CACNG4, NOG, HAPLN1, FLNB, H2BC5, ARHGAP23, ZNF185, CGB2
Column: mmc2.xlsx-Sheet1-Unnamed_7

Paper: PMC10206494
